Paper: PMC10786948 (part 2 of 4)
Gene lists read by software from the paper's tables and supplementary files (Rummagene). Names were converted to human gene symbols, whatever the organism studied; row order is not kept.

Column: 41467_2023_40408_MOESM4_ESM.xlsx-4-Unnamed_6
Caption: RNA sequencing of HEI-193 cells ± radiotherapy (n = 3 independent cultures) (Supplementary Data **6**)  Supplementary Data 1-11
Genes (311): A2M, ACTA2, ACTB, ACVR2A, ADAM23, ADAMTS9, ADAMTSL1, ADGRB3, ADGRL3, ADIRF, AEBP1, AGAP1, AHNAK, AIF1, ANK3, ANKRD30B, ANXA1, ANXA2, APOC1, APOD, APOE, APOO, ARMC9, B2M, BASP1, BCL2A1, BGN, BTG1, C11orf96, C1QB, C1QC, C3, CALD1, CCL3, CCL3L1, CCL4, CCL4L2, CCL5, CCN2, CCND1, CD59, CD63, CD74, CD83, CD9, CDH19, CHL1, CLU, COL14A1, COL18A1, COL1A1, COL1A2, COL3A1, COL4A1, COL6A2, CREM, CRYAB, CTNNA3, CTNNAL1, CUX1, CXCL2, CXCL8, CXCR4, DCN, DMD, DNAJA1, DNAJB1, DOK6, DPYD, DRP2, DSTN, DUSP2, EEF1A1, EHBP1, EIF4E, EIF5B, ELMO1, EMP1, EPAS1, EPHA3, FBLN1, FBXL7, FCGBP, FLT1, FN1, FOS, FOSB, FRAS1, FRMD4A, FRMD5, FSTL3, FTH1, FTL, FXYD1, GADD45B, GALNT17, GATM, GLDN, GPM6B, GPR155, GPR183, GPX3, GRIN2B, H2AJ, H2AZ1, H3-3A, HLA-DPA1, HLA-DPB1, HLA-DQA1, HLA-DQB1, HLA-DRA, HLA-DRB1, HLA-E, HSP90AA1, HSP90AB1, HSPA1A, HSPA1B, HSPB1, ID2, IER3, IFI27, IFITM3, IGFBP2, IGFBP4, IGFBP5, IGFBP6, IGFBP7, IL1A, IL1B, IL1RAPL1, IL32, IL7R, ITGB8, JUN, JUNB, KAZN, KCNK12, KIAA1755, KLF6, KLHL29, L1CAM, LAMA2, LATS2, LGALS1, LGALS3BP, LGI4, LIMCH1, LINGO1, LTBP4, LUM, LYZ, MAML2, MAP1B, MATN2, MBP, MCAM, METRN, MGP, MLIP, MME, MPZ, MT-ATP6, MT-CO1, MT-CO2, MT-CO3, MT-CYB, MT-ND1, MT-ND2, MT-ND3, MT-ND4, MT-ND4L, MT-ND5, MT1E, MT2A, MTHFD1L, MYL6, MYL9, NAV3, NBEAL1, NCAM2, NEGR1, NFATC2, NFKBIA, NNMT, NRG1, NRXN1, NRXN3, NTRK2, OOEP, PALLD, PARD3B, PCDH9, PDE4D, PLAUR, PLEK, PLEKHA7, PLIN2, PLP1, PLVAP, PMP2, PMP22, PPDPF, PPP1R14A, PPP1R15A, PRKG1, PRNP, PROS1, PRSS23, PRUNE2, PRX, PSAP, PTMA, PTN, QKI, RAB13, RARRES2, RASGEF1B, REL, RELN, RGS5, RPL10, RPL11, RPL12, RPL15, RPL18, RPL18A, RPL19, RPL21, RPL23A, RPL26, RPL28, RPL3, RPL30, RPL34, RPL37, RPL37A, RPL39, RPL41, RPL7A, RPL9, RPLP1, RPS10, RPS12, RPS13, RPS14, RPS15A, RPS18, RPS19, RPS2, RPS21, RPS23, RPS24, RPS25, RPS26, RPS27, RPS27A, RPS28, RPS29, RPS3, RPS3A, RPS6, RPS7, S100A10, S100A4, S100A6, S100B, SAT1, SCN7A, SECISBP2L, SEMA3B, SEMA5A, SERF2, SERPINF1, SERPING1, SFRP4, SLC26A3, SLC27A4, SLIT2, SOD2, SORCS1, SORCS2, SPARC, SPARCL1, SRGN, STARD13, STEAP1B, STOX2, TAGLN, TCEAL4, TCF4, TIMP1, TIMP3, TMSB10, TMSB4X, TNC, TNF, TNFAIP3, TPM1, TPM2, TPT1, TXNIP, TXNRD1, UBB, USP53, VIM, VWA1, VWF, XKR4, ZBTB20, ZFP36L2, ZNF536

Column: 41467_2023_40408_MOESM4_ESM.xlsx-6-Supplementary_Data_6_Differentially_expressed_genes_from_RNA-seq_of_schwannomas_with_prior_radiotherapy_positive_vs_no_radiotherapy_negative
Caption: RNA sequencing of HEI-193 cells ± radiotherapy (n = 3 independent cultures) (Supplementary Data **6**)  Supplementary Data 1-11
Genes (568): AAK1, AARS1, ABHD11, ABI3, ACAP1, ACKR2, ACO2, ACRBP, ADA2, ADCY4, ADCY7, ADHFE1, ADNP, AKNA, AKR1B1, AKR1C1, AKR1C2, ALDH2, ALKBH2, ALOX5, AMPD3, ANKH, ANKRD13B, ANLN, AOAH, AP1B1, AP3M2, APOE, ARAP1, ARHGAP15, ARHGAP18, ARHGAP30, ARHGAP4, ARHGAP45, ARHGDIB, ARHGEF28, ARL15, ARL3, ARMCX1, ARRB2, ARSL, ASPA, ATXN3, B4GALNT4, BAD, BASP1, BCCIP, BCS1L, BIRC3, BLCAP, BMP4, BNC2, BRD3, BTK, C14orf93, C19orf44, C1QA, C1QC, C1orf198, C1orf54, C2, C3, C3AR1, CACUL1, CAMKK2, CAPG, CARD11, CASP10, CBR3, CCDC121, CCDC149, CCDC69, CCDC71L, CCDC88B, CCDC88C, CCL5, CCN2, CD163L1, CD27, CD300A, CD300C, CD3E, CD4, CD48, CD53, CD69, CD7, CD84, CD9, CD96, CDC42EP4, CDC42SE2, CDH13, CDH2, CDH6, CDKN2C, CEP70, CEP95, CETP, CGNL1, CHD5, CHN2, CHST11, CIZ1, CLIC2, CLIC6, CLIP2, CMIP, CMKLR1, CNN1, CNN3, CNPY3, COL16A1, COL4A1, COL4A3, CORO1A, CORO2B, COX16, CPM, CPVL, CREB5, CREG1, CRIM1, CRY1, CSF1R, CSF2RA, CSRP1, CST7, CTCF, CTSB, CTSH, CTSS, CWF19L2, CXCR4, CYBA, CYP2U1, CYTH1, CYTIP, DAB1, DAB2, DAGLB, DCTN2, DDHD2, DENND2D, DLG3, DMAC2L, DNAJB2, DNAJC5, DOCK11, DOCK2, DPF2, DRD2, DSE, DSP, DTX3, DUSP16, DUSP8, DYNC2I1, DYSF, DZIP1, EFEMP1, EID1, ENO2, EOGT, EPHB6, ERBB2, ERBB3, ESPN, EVC2, EVL, FAAH, FADS1, FAH, FAM20A, FAM78B, FBXO41, FCGRT, FER, FERMT3, FGD2, FGD3, FKBP11, FNTB, FOXM1, FPR1, FXYD1, GAA, GABPB2, GABRE, GABRQ, GALNT1, GDPD5, GMFG, GMIP, GNRH1, GPBP1, GPR132, GPR34, GPSM1, GPSM3, GPX1, GRAMD1A, GRAP, GRB2, GRK2, GTF2IRD2B, GXYLT1, GYPC, H2AZ2, HAVCR2, HCK, HCLS1, HIRIP3, HLA-E, HLX, HMGB1, HNRNPH3, HNRNPU, HR, HTRA3, IGFBP2, IGSF9B, IKZF3, IL13RA1, IL15RA, IL18, IL1R1, IL2RA, IL2RB, IL2RG, ILK, IQCN, IQGAP3, IQSEC2, IRF5, IRX1, ISLR, ITGAL, ITGB2, ITGB4, ITGB5, ITM2B, ITPR2, JCAD, JPT1, JUP, KANK2, KAT7, KCNAB2, KCNH8, KDM1A, KHK, KIAA1328, KIAA1614, LCP1, LDLRAP1, LEP, LILRA2, LILRB4, LOXL1, LRFN5, LRIG3, LRP2, LRRCC1, LRRTM1, LST1, LTBP2, LTBP4, LURAP1L, MACROH2A1, MAD2L2, MAFB, MAGI3, MAN1C1, MANBAL, MAP4K1, MC1R, MCM7, MCUB, MEF2A, MERTK, MEST, METRN, MFAP1, MFNG, MFSD1, MGAT1, MGST2, MPZL1, MS4A4A, MS4A4E, MS4A6A, MS4A7, MT-ATP6, MT-ATP8, MT-CO1, MT-CO3, MT1E, MT1M, MTSS2, MYO1C, MYO1F, NAB2, NBL1, NCAM1, NCBP3, NCF1, NCF2, NCKAP1L, NDRG2, NEDD4L, NEFL, NFAM1, NFIX, NGDN, NINJ2, NKG7, NOS2, NPAS3, NPC2, NPHP1, NR2F2, NRG2, NRN1, NRXN1, NT5C3B, NTHL1, NTNG2, NUCLEOLIN, NXPH4, ODAD4, OLFML3, ORAI2, OSM, OSTF1, OTUD1, OTULINL, PALD1, PAPPA, PATL1, PBX1, PCDH15, PCID2, PCK2, PDE7A, PDLIM1, PECAM1, PENK, PER3, PHF19, PHF21A, PIK3R5, PLBD1, PLCB2, PLCG2, PLCL2, PLRG1, PLXDC2, POLD2, POU6F1, PPP1R16B, PRAM1, PRKCB, PRKCD, PRKCE, PRR3, PRXL2B, PSD4, PSIP1, PSMC3IP, PSME1, PSME4, PSTPIP2, PTBP2, PTEN, PTK2B, PTMS, PTPN18, PTPN6, PTPRC, PTPRF, PTTG1, PUF60, PYCARD, RABL2A, RAD51B, RADIL, RARG, RARRES2, RASAL3, RASGEF1C, RASGRP2, RASGRP4, RASSF2, RBBP8, RBM15B, RCN3, RFTN2, RGS10, RGS19, RIN3, RIOX2, RNF141, RNF166, RTL8A, RTN1, S100A1, S100A13, S100A8, SAP30BP, SAP30L, SASH3, SAT1, SBSPON, SCAMP2, SCARA3, SCARB1, SCPEP1, SCUBE1, SELP, SEMA6B, SEPTIN6, SERPINB1, SERPINE2, SERPINF1, SFMBT2, SGSM3, SIGLEC10, SIGLEC9, SKAP2, SLA, SLAMF6, SLAMF8, SLC22A17, SLC25A45, SLC43A2, SLC4A11, SLC7A7, SLC7A8, SLC8B1, SLCO2B1, SLFN13, SLITRK5, SMAD7, SMAP2, SMC3, SMIM10, SMIM20, SMIM5, SND1, SORCS1, SOX15, SOX2, SP1, SP2, SPAG8, SPIDR, SPNS2, SPNS3, SPOCK2, SPTBN5, SPTLC3, SSC5D, SSR3, SSRP1, STARD13, STRA6, STXBP2, SULF2, SURF6, SUSD6, SVIL, SWAP70, SYK, SYMPK, SYNE2, SYNPO, SYP, TASL, TBC1D10C, TBC1D14, TBC1D16, TBC1D17, TBXAS1, TCEA1, TCF4, TCN2, TDRD3, TERF1, TESK2, TFCP2, TFEC, TGFB1I1, THBS4, THSD4, TIMP1, TLR2, TMC6, TMEM119, TMEM268, TMEM273, TMEM43, TMEM86A, TMTC2, TNFAIP2, TNXB, TOR2A, TP53I11, TPCN1, TPPP3, TRABD, TRIP10, TRUB1, TSPAN15, TTC7A, TTF1, TULP3, TWSG1, UCKL1, UIMC1, UPF3A, UPF3B, USP11, VAX2, VEGFA, VEZF1, VIM, VOPP1, VSIG4, VSIR, WAS, WBP4, WDFY4, WDR70, WDR81, WNT4, WNT5A, XKR4, YPEL2, YTHDC1, ZBTB10, ZBTB18, ZC4H2, ZCCHC3, ZCWPW1, ZDHHC24, ZEB2, ZFP62, ZFYVE21, ZMYND11, ZNF213, ZNF227, ZNF3, ZNF32, ZNF37A, ZNF385A, ZNF385C, ZNF423, ZNF467, ZNF471, ZNF512, ZNF536, ZNF595, ZNF638, ZNF704, ZNF711, ZNF775, ZSCAN22

Column: 41467_2023_40408_MOESM4_ESM.xlsx-7-Unnamed_6
Caption: RNA sequencing of HEI-193 cells ± radiotherapy (n = 3 independent cultures) (Supplementary Data **6**)  Supplementary Data 1-11
Genes (548): AASDHPPT, ACBD3, ACOT13, ACTG1, ACYP1, ADAMTS1, ADAMTS6, ADIRF, ADM, AFMID, AGPAT5, AK6, ALCAM, AMOTL2, ANKRD1, ANLN, ANP32A, ARHGAP29, ARID4B, ARID5B, ARL14EP, ARL5B, ARL6IP1, ARLN, ARPC5L, ARRDC3, ASAH1, ASCC3, ASF1B, ASPM, ATAD2, ATF3, ATP5F1D, ATP6V0D1, ATP6V0E1, ATXN7L3B, AURKA, AVPI1, AXL, B2M, B4GALT1, BARD1, BAX, BCAT1, BCL2L1, BDNF, BEX2, BIRC5, BLOC1S2, BNIP3, BOLA3, BPTF, BRD2, BRD8, BRF2, BRI3, BTG2, BUB1, C1orf52, C1orf56, C21orf91, C6orf62, C9orf78, CAPG, CARHSP1, CAV1, CAVIN1, CCDC167, CCDC85B, CCNA2, CCNB1, CCNB2, CCND1, CCNE2, CCNG1, CCNG2, CD163L1, CD44, CDC20, CDC42SE1, CDCA2, CDCA3, CDCA5, CDCA8, CDCP1, CDH2, CDK1, CDK2AP1, CDK6, CDKN1A, CDKN2AIP, CDKN3, CEMIP2, CENPA, CENPE, CENPF, CENPK, CENPU, CENPW, CEP55, CFAP97, CITED2, CKAP2, CKAP4, CKAP5, CKS1B, CKS2, CLCN3, CLDN11, CLIC1, CLMP, CLPTM1L, CLSPN, COA4, COX7A2L, CRIM1, CRYAB, CSNK2B, CTDNEP1, CTNNB1, CTSD, CYB5R1, CYP1B1, CYSTM1, DBF4, DCBLD2, DDB2, DDIT3, DDX24, DDX39A, DDX39B, DDX3Y, DDX60, DEPDC1, DHFR, DKK1, DLGAP5, DNAJB4, DNAJC9, DRAP1, DUSP14, DUT, DYNLRB1, DYNLT2B, E2F7, E2F8, EBPL, EEF1A1, EEF1B2, EFNB2, EIF1B, EIF4EBP1, EIF5, EIF5A, ELOF1, EMG1, EPAS1, EPRS1, ESCO2, F3, FABP5, FAM111A, FAM111B, FAM120A, FAM162A, FAM241B, FAS, FBXO5, FDXR, FGF2, FGFR1OP2, FIS1, FLNA, FOSL1, FOXO3, FSCN1, FTH1, FTL, FUBP1, G2E3, GABARAPL1, GADD45A, GADD45B, GAPDH, GDF15, GEM, GLRX, GMNN, GNA11, GNB1, GPNMB, GPRC5A, GREM1, GRINA, GSTO1, GTF2H5, GTPBP2, GULP1, H1-5, H2AJ, H4C3, HAX1, HBEGF, HDDC2, HELLS, HERC5, HES4, HMGA1, HMGB2, HMGB3, HMGN2, HMMR, HNRNPA1, HNRNPA3, HNRNPH1, HSBP1L1, HSPA1A, HSPA5, HSPA6, HSPD1, HTATIP2, IAH1, ICAM1, ID2, IDH1, IER3, IER5L, IFI44, IFIH1, IFIT1, IFIT2, IFIT3, IKBIP, IL33R, IL7R, IQGAP3, IRS2, ISG15, ISG20, ITGA3, ITGB1, JPT1, JUN, JUND, KDM5B, KIF14, KIF20B, KIF2C, KIF4A, KIFC1, KIFC3, KLHL24, KPNA2, KPNA6, KRT80, KTI12, KTN1, LAPTM4A, LARP6, LEPROT, LGALS1, LIPH, LMNB1, LRRC58, LRRC75A, LUC7L3, LURAP1L, MANF, MAP1B, MAP4K4, MARCKS, MARCKSL1, MCM3, MCM6, MCRIP2, MDM2, MGLL, MGST1, MGST3, MIER1, MKI67, MKNK2, MLLT11, MND1, MOB4, MPC1, MRPL41, MRPL42, MRPL49, MSH2, MT-ATP6, MT-ATP8, MT-CO1, MT-CO2, MT-CO3, MT-CYB, MT-ND1, MT-ND2, MT-ND3, MT-ND4, MT-ND4L, MT-ND5, MT-ND6, MT1E, MT1X, MT2A, MTHFD1L, MYBL2, MYC, MYG1, MYL9, NCOA7, NDUFAF4, NDUFB1, NDUFB3, NDUFB4, NEDD4L, NEK2, NEU1, NEXN, NIBAN1, NIBAN2, NINJ1, NME1, NNMT, NOCT, NQO1, NR2F2, NRIP1, NRP1, NT5E, NUDT4, NUF2, NUPR1, NUSAP1, OASL, OCIAD2, OSER1, OSGIN1, OST4, P4HA1, PALM2AKAP2, PBRM1, PCBD1, PCLAF, PCNA, PDE1C, PDGFA, PDP1, PEA15, PEG10, PELO, PFN1, PGLS, PHGDH, PHLDA1, PHLDA2, PHLDA3, PHLDB2, PHPT1, PKIB, PKM, PLAAT3, PLEC, PLK1, PLOD2, PLP2, PMAIP1, PMEPA1, PNN, PNRC1, POLE4, POLR2A, PPIB, PPP1CB, PPP1R15A, PRC1, PRDX2, PRDX6, PRR11, PRSS23, PRXL2A, PSAT1, PSMB1, PSMB3, PSMB4, PSMB9, PSMG4, PTP4A2, PTPN1, PTTG1, PTX3, RACK1, RAD51AP1, RBBP6, RHOC, RIT1, RND3, RNF114, RPL10, RPL10A, RPL11, RPL12, RPL13, RPL18A, RPL22L1, RPL27A, RPL28, RPL29, RPL3, RPL36, RPL37, RPL4, RPL5, RPL8, RPLP0, RPLP1, RPLP2, RPP30, RPS10, RPS12, RPS17, RPS18, RPS19, RPS20, RPS25, RPS26, RPS27, RPS27L, RPS3, RPS3A, RPS4X, RPS4Y1, RPS8, RPS9, RPSA, RRM2, RRM2B, RSRC2, RSRP1, RWDD1, RWDD4, S100A16, S100A4, S100A6, SAC3D1, SACK1D, SAMD9, SAP30BP, SCLT1, SDHAF2, SELENOM, SERP1, SERPINE1, SFXN4, SGK1, SGO2, SH3BGR, SH3BGRL3, SHMT2, SLC25A25, SLC5A3, SLC7A11, SMC2, SMC4, SMIM10L1, SMURF2, SNRNP27, SNRPA, SPARC, SPATS2L, SPC25, SPCS2, SPINK1, SQSTM1, SRRT, SRSF1, SRSF10, SRSF2, SRSF3, SRSF5, SRSF7, SSR2, STAMBP, SUB1, SYNE2, TAF11, TAF12, TBPL1, TBX3, TCEA1, TCF19, TEAD1, THBS1, TIMM10B, TIMM17A, TK1, TMBIM4, TMEM106C, TMEM126B, TMEM138, TMEM158, TMEM47, TMSB4X, TNFRSF14, TOB1, TOMM20, TOP2A, TPM1, TPT1, TPX2, TRA2B, TRIAP1, TRIB3, TRIM22, TSLIG2, TSPO, TUBA1A, TUBA1B, TUBA1C, TXNIP, TYMS, UBALD2, UBB, UBE2C, UBE2D1, UBE2S, UBE2T, UBL3, UGCG, UQCC2, VCPKMT, VIM, WARS1, WDR45, WNK1, WWTR1, XPC, ZC3HAV1, ZFAND5, ZFP36L1, ZFY, ZMAT3, ZNF267, ZNF433, ZNF625, ZNFX1, ZWINT

Column: 41467_2023_40408_MOESM4_ESM.xlsx-8-Unnamed_1
Caption: RNA sequencing of HEI-193 cells ± radiotherapy (n = 3 independent cultures) (Supplementary Data **6**)  Supplementary Data 1-11
Genes (15): APOC1, APOE, ATF3, GDNF, GLI1, GPER1, LAMA2, MFAP2, NFATC2, PTPRG, S100A1, SEMA5A, SHH, SOX6, TCF4
